Paper: PMC8794707
Source: Rummagene, which extracts columns of genes from supplementary tables. Genes are given as human symbols even where the study used another organism, and not in the table's order.

Column: oncotarget-13-28183-s002.xlsx-Supplementary_Table_1-Unnamed_3
Genes (228): ADAM10 AIFM1 AKT1 AKT2 ANGPT1 ANGPT2 ANXA5 AR ARG1 ARID1A AURKA AXL AZU1 BAP1 BCL2 BCL2L1 BCL2L2 BIRC5 CA9 CADM1 CAPN2 CASP3 CASP7 CASP8 CASP9 CAV2 CCL2 CCL7 CCR1 CD274 CD40 CD44 CD80 CD83 CD86 CDCP1 CDH1 CDH11 CDH2 CDK1 CDK2 CDKN2A CEP55 CFLAR CLDN1 COL4A4 COPS5 CSF1 CSF1R CSF2 CTLA4 CTNNB1 CTSB CTSK CXCL12 CXCL5 CXCL8 CXCR4 DKK1 EGFR ENG EPAS1 EPHA2 EPHA3 EPO EPOR ERCC6L ETS2 EZH2 FABP5 FASLG FGF2 FGFR1 FH FLCN FLT1 FOXO3 FRZB GAS6 GATA3 GLS GSK3B GZMB HAS2 HAVCR2 HGF HIF1A HLA-G HPSE ICOSLG IDO1 IFNG IGF1 IGFBP4 IL10 IL12A IL12B IL15 IL15RA IL1B IL2 IL6 JAK1 JAK2 JAK3 KDM3A KDM6B KDR KIT KITLG L1CAM LAG3 LDHA MAP2K1 MAPK1 MAPK11 MAPK12 MAPK13 MAPK14 MAPK3 MAPK8 MAPK9 MERTK MET MME MMP10 MMP2 MMP3 MMP9 MTHFD2 MTNR1A MTOR MUC1 MYC MYOF NF2 NFKB1 NFKB2 NOS2 NOTCH1 NSD1 NSD2 NTRK2 OCLN PAX2 PAX8 PBRM1 PDCD1 PDCD1LG2 PDGFA PDGFB PDGFRA PDGFRB PIK3CA PIK3CB PIK3CG PIK3R1 PSMB10 PSMB8 PSMB9 PTEN PTGS2 RAF1 RELA RELB RET RHEB RPS6KA2 RPS6KA3 RPS6KA6 S100A9 SART1 SELENOM SETD2 SFRP1 SFRP2 SFRP4 SFRP5 SH3BGRL2 SIAH2 SLC2A1 SLC7A5 SNAI1 SNAI2 SOCS1 SOX4 SPARC SRC STAT1 STAT3 STAT5A STAT5B TAP1 TAP2 TEK TFEB TGFB1 TGM2 THBS1 TJP1 TNF TNFRSF11A TNFRSF1A TNFSF10 TNFSF11 TNK2 TP53 TPD52 TPM1 TRAF1 TRAF2 TRPA1 TSC1 TSC2 TWIST1 TYK2 TYMP TYRO3 VCL VEGFA VHL VIM VTCN1 WNT1 WNT5A XIAP YAP1 ZEB1

Column: oncotarget-13-28183-s002.xlsx-Supplementary_Table_2-Unnamed_3; oncotarget-13-28183.nxml--Cabozantinib_targets
Caption: with each motive, and/or presenting an additive effect when combined with a PD1 inhibitor (**Table 3**)  Effects of cabozantinib targets, individually (Cabo.) and in combination with a PD1 inhibitor (Comb.), in relation to mRCC motives by means of artificial neural networksCabo.AXLFLT1 (VEGFR1)FLT3FLT4 (VEGFR3)KDR (VEGFR2)KITMERTKMETNTRK2RETROS1TEKTYRO3
Genes (10): AXL FLT3 KIT MERTK MET NTRK2 RET ROS1 TEK TYRO3

Column: oncotarget-13-28183-s002.xlsx-Supplementary_Table_3-Unnamed_3
Genes (119): ACSF2 ADH1A ADH1C AIF1L ALDH6A1 ALDOB ANGPTL4 APOC1 AQP2 ATP6V0A4 ATP6V1B1 C1QB C1QC C7 CA9 CD70 CDC50B CDH16 CGN CLCNKA CLCNKB CLDN10 CLDN8 COL1A1 COL1A2 COL23A1 COL3A1 COL5A1 COL5A2 COL6A2 COXFA4L2 CRYAA CTHRC1 DEFB1 DIO1 DMRT2 DNASE1L3 EFHD1 ELF5 ENO2 ENPP3 EPCAM ERP27 FABP6 FABP7 FAM107A FGF9 FOLR3 FXYD2 FXYD4 GAL3ST1 GCGR GSTM3 GSTO2 HILPDA HLA-DQB1 HMGCS2 HOXB8 HSD11B2 HSPA2 IGFBP3 KCNJ1 KNG1 KRT7 LAD1 LOX LRRN2 MAL MECOM MT1G MT1H MTURN NNMT NPHS2 OGDHL PAH PLIN2 PLOD2 PPARGC1A PROM1 PROM2 PRRG2 PTGER1 PTH1R PVALB RAB25 RAP1GAP RASD1 RASL11B RCAN1 RNASET2 SCARB1 SCD SCIN SCNN1A SCNN1G SEMA5B SERPINA5 SFRP1 SLC16A3 SLC16A5 SLC34A1 SLC36A2 SLC44A4 SLC47A2 SPINK1 TACSTD2 TCIM TFCP2L1 TGFBI TMEM213 TMEM45A TMPRSS2 TNFAIP6 UMOD VEGFA VTCN1 WDR72 WFDC2

Column: oncotarget-13-28183-s002.xlsx-Supplementary_Table_8-Unnamed_1; oncotarget-13-28183-s002.xlsx-Supplementary_Table_8-Unnamed_3
Genes (22): AXL CXCL12 CXCR4 DNMT1 ERBB3 FLT3 FYN HIF1A HPSE KIT MET MMP2 NFKB1 NTRK2 RAC1 RET SALL4 SRC STAT3 TEK TYRO3 VDR
